Paper: PMC11209724
Source: Rummagene, which extracts columns of genes from supplementary tables. Genes are given as human symbols even where the study used another organism, and not in the table's order.

Column: thnov14p3486s1.pdf-4-ALKBH5
Genes (19): IL6 ITGA4 CXCR1 CCR2 IL10 METTL14 SPP1 CXCR2 CXCR4 METTL3 CD163 YTHDF3 VEGFA ITGB2 YTHDF1 CCR7 YTHDF2 GAPDH YTHDC1
